Paper: PMC11470683
Gene lists read by software from the paper's tables and supplementary files (Rummagene). Names were converted to human gene symbols, whatever the organism studied; row order is not kept.

Column: 12964_2024_Article_1859.nxml-Table_1-Gene
Genes (23): VDAC1, NDC1, MPC2, HIF1A, HK2, MMP3, PKM, TOMM20, SPNS2, LDHA, HSPD1, PDP2, PGM1, ENO2, NUP210, TP53, HK1, PFKL, IL6, PCK2, CDKN2A, PFKP, PGK1
